Paper: PMC10624608
Gene lists read by software from the paper's tables and supplementary files (Rummagene). Names were converted to human gene symbols, whatever the organism studied; row order is not kept.

Column: 41375_2023_1999_MOESM1_ESM.docx-0-ABCA12
Caption: was no difference in outcome by treatment arm in the 604 patients (Supplementary Fig. **S1**)  Supplementary Data
Genes (32): ABL1, ACIN1, ACSS3, ADGRV1, ALK, ANKRD26, ARHGEF10, ARID1A, ARID2, AS3MT, ASXL1, ASXL2, ATRX, BAP1, BCL10, BCL2, BCOR, BCORL1, BCR, BRAF, BRCC3, C6, CALR, CBL, CCND1, CCND2, CDHR1, CDK4, CDKN1B, CDKN2A, CDKN2B, CDKN2C

Column: 41375_2023_1999_MOESM1_ESM.docx-0-CEBPA
Caption: was no difference in outcome by treatment arm in the 604 patients (Supplementary Fig. **S1**)  Supplementary Data
Genes (30): CHEK2, CLTCL1, CNNM2, COPRS, CREBBP, CSF1R, CSF2RB, CSF3R, CSMD1, CSMD2, CSNK1A1, CTC1, CTCF, CTNNB1, CUX1, DCC, DDX23, DDX4, DDX41, DDX54, DHX15, DHX33, DICER1, DIS3, DKC1, DNAH9, DNAJB8, DND1, DNM2, DNMT3A

Column: 41375_2023_1999_MOESM1_ESM.docx-0-DNMT3B
Caption: was no difference in outcome by treatment arm in the 604 patients (Supplementary Fig. **S1**)  Supplementary Data
Genes (32): ABRAXAS1, BRINP3, DYNC1H1, EED, EEFSEC, EGFR, ELANE, EP300, EPHA6, ETNK1, ETV6, EVI2A, EVI2B, EWSR1, EZH1, EZH2, FAT4, FBXW7, FGFR2, FLG, FLT3, FOXP1, FRMD3, G6PC3, GALNT11, GALNTL5, GATA1, GATA2, GFI1, GIGYF2, GKAP1, GNAS

Column: 41375_2023_1999_MOESM1_ESM.docx-0-GNB1
Caption: was no difference in outcome by treatment arm in the 604 patients (Supplementary Fig. **S1**)  Supplementary Data
Genes (32): H3-3A, H3-3B, HAX1, HCN1, HIPK2, HNRNPK, HRAS, IDH1, IDH2, IDNK, IKZF2, INPP5D, IRF1, IRF4, IRF8, JAK1, JAK2, JAK3, JARID2, KAT6A, KDM5C, KDM6A, KDR, KIF27, KIT, KMT2A, KMT2C, KMT2D, KMT2E, KRAS, LAMA1, LAMC3

Column: 41375_2023_1999_MOESM1_ESM.docx-0-LUC7L2
Caption: was no difference in outcome by treatment arm in the 604 patients (Supplementary Fig. **S1**)  Supplementary Data
Genes (32): MAP3K10, MAP3K11, MAP3K4, MAP3K9, MBD4, MGA, MN1, MPL, MST1, MYC, MYH9, MYLK2, MYO1F, NCOA7, NDE1, NEK2, NF1, NF2, NFE2, NFE2L1, NFE2L2, NIPBL, NOTCH1, NOTCH2, NPM1, NRAS, NRXN1, NRXN3, NSD1, NT5C2, NTRK1, NTRK3

Column: 41375_2023_1999_MOESM1_ESM.docx-0-NUMA1
Caption: was no difference in outcome by treatment arm in the 604 patients (Supplementary Fig. **S1**)  Supplementary Data
Genes (31): NUP98, NXF1, OMG, PAX5, PDGFB, PDGFRB, PDPK1, PHF6, PHIP, PHKG1, PIK3CA, PKN2, PLEKHH1, PLEKHS1, PPM1D, PRKAG2, PRKG2, PRPF40A, PRPF40B, PRPF8, PTEN, PTPN11, PTPRF, PTPRT, PXDN, RAB11FIP4, RAC1, RAD21, RAD50, RAD51, RASA2

Column: 41375_2023_1999_MOESM1_ESM.docx-0-RASA3
Caption: was no difference in outcome by treatment arm in the 604 patients (Supplementary Fig. **S1**)  Supplementary Data
Genes (32): RASEF, RASGRF1, RB1, RBBP5, RBBP6, RBMX, RET, RHOA, RMI1, ROBO1, ROBO2, RPS6KA2, RPS6KA3, RPS6KA6, RRAS, RUNX1, RYR2, SAMHD1, SETBP1, SETD2, SETDB1, SF1, SF3A1, SF3B1, SH2B3, SMARCB1, SMC1A, SMC3, SMG1, SPI1, SPRED2, SRCAP

Column: 41375_2023_1999_MOESM1_ESM.docx-0-SRP72
Caption: was no difference in outcome by treatment arm in the 604 patients (Supplementary Fig. **S1**)  Supplementary Data
Genes (30): NSD2, SRSF2, STAG1, STAG2, STAT3, STAT5A, SUZ12, TCIRG1, TERT, TET1, TET2, TINF2, TNK1, TNK2, TP53, TTC39A, U2AF1, U2AF2, UBQLN1, UBXN11, WAC, WRAP53, WT1, YLPM1, ZBTB33, ZBTB7A, ZMYM3, ZNF318, ZNF687, ZRSR2
